Gene lists read by software from the paper's tables and supplementary files (Rummagene). Names were converted to human gene symbols, whatever the organism studied; row order is not kept.

Genes (6): FTH1, GAPDH, GPX4, MMP2, MYB, PROM1
Column: genes-16-00737.nxml-Table_2-Name

Paper: PMC12294626
